Gene lists read by software from the paper's tables and supplementary files (Rummagene). Names were converted to human gene symbols, whatever the organism studied; row order is not kept.

Genes (10): ASTN2, ATRNL1, GSG1L2, HBB, KDM4B, MON1A, PSKH1, RBFOX1, SIM2, ZNF831
Column: media-1.xlsx-COSMID-Unnamed_12

Paper: PMC11100611
